Paper: PMC11640184
Source: Rummagene, which extracts columns of genes from supplementary tables. Genes are given as human symbols even where the study used another organism, and not in the table's order.

Column: cancers-16-04000.nxml-Table_1-Annealing_T_C
Genes (6): ABCB1 HNRNPR PTPRU TPD52L1 CABIN1 MICAL3
